Paper: PMC12018357
Source: Rummagene, which extracts columns of genes from supplementary tables. Genes are given as human symbols even where the study used another organism, and not in the table's order.

Column: DataSheet1.docx-0-Unnamed_0
Genes (9): ACTB ATP7B DBT DLAT DLD DLST FDX1 GCSH LIPT1
